Paper: PMC6815438
Source: Rummagene, which extracts columns of genes from supplementary tables. Genes are given as human symbols even where the study used another organism, and not in the table's order.

Column: 12864_2019_6167_MOESM1_ESM.docx-2-Lysosome_related
Caption: Total RNA from treated B. xylophilus (Treatment **1**)  Additional file 1: Table S1. Statistical analysis of the RNA sequencing data. Table S2. Xenobiotic-metabolizing enzyme genes. Table S3. Results of KEGG enrichment. Table S4. Anti-phytoalexin genes related to the Lysosome pathway. Table S5. The number of genes in the 25 modules. Table S6. Bx-cathepsin W-correlated anti-phytoalexin genes. Table S7. Identification of B. xylophilus xenobiotic metabolism genes. Text S1. Transcriptome library preparation and sequencing. Text S2. Data analysis of reads. Text S3. Transcriptome assembly. Text S4. The differential gene expression analysis. Text S5. The WGCNA algorithm
Genes (6): MFSD8, ACP5, ACP2, SLC17A5, LIPA, NPC1

Column: 12864_2019_6167_MOESM1_ESM.docx-3-Lysosome_related
Genes (10): ACP2, LIPA, NPC1, SLC11A1, MFSD8, SLC17A5, SMPD1, GBA1, LGMN, ACP5
